Source: Rummagene, which extracts columns of genes from supplementary tables. Genes are given as human symbols even where the study used another organism, and not in the table's order.

Genes (9): ARG1 CD163 PLAUR PLAU LRP1 GAPDH STAT3 MRC1 CD86
Column: pntd.0013726.s007.docx-1-Antibodies

Paper: PMC12768378
